Paper: PMC9036660
Gene lists read by software from the paper's tables and supplementary files (Rummagene). Names were converted to human gene symbols, whatever the organism studied; row order is not kept.

Column: RA-011-D1RA02713A.nxml--Samples
Caption: onset of decomposition towards low temperatures. We have recorded the various successive losses in **Table 5**  Thermal parameters of the obtained phosphorylated cellulosic fibers from TGA analysis in N2 atmosphereT max (°C)PKPKP1PKP2PKP3PKP4PKP5
Genes (5): A4GALT PKP1 PKP3 PKP4 PKP2
